Paper: PMC4448686
Gene lists read by software from the paper's tables and supplementary files (Rummagene). Names were converted to human gene symbols, whatever the organism studied; row order is not kept.

Column: supp_gr.183749.114_Sample_IDs_for_all_runs.xlsx-Sheet1-Assay_1_parents
Caption: Supplemental Material
Genes (35): ACKR2, ARHGEF15, ATP5PF, BAG6, C12orf57, C2, C3, C4A, C5, C6, C6orf47, C7, C9, CD80, CENPX, CLIC1, DIO2, DIO3, ENPP3, F10, F2, F3, F5, F7, F8, GPANK1, HMX1, MAB21L3, MSH5, NDUFA2, PLEKHM1, RLN2, SEMA4D, TWF1, UBA7

Column: supp_gr.183749.114_Sample_IDs_for_all_runs.xlsx-Sheet1-Assay_5_S2_new_sequencing_primer
Caption: Supplemental Material
Genes (20): ACKR2, ARHGEF15, ATP5PF, C5, C6, C7, C9, CD80, CLIC1, F5, F7, F8, GPANK1, HMX1, MAB21L3, MSH5, NDUFA2, SEMA4D, TWF1, UBA7
